Gene lists read by software from the paper's tables and supplementary files (Rummagene). Names were converted to human gene symbols, whatever the organism studied; row order is not kept.

Genes (115): A1BG ACADVL ACAT1 ACO2 ACTN3 ADIPOQ AGL AHSG ALB ALDH1A1 ANK1 ANXA2 ANXA6 APOA1 ATP1A2 ATP2A2 ATP5F1A ATP5F1B ATP5F1C ATP5IF1 ATP5ME ATP5PB ATP5PD ATP5PF BLVRB CA1 CA2 CALM2 CAPN1 CASQ1 CFL2 CHCHD3 CKM CKMT2 COX4I1 COX5A COX5B COX6B1 CP CRYAB CS DLAT DMD EIF4A2 ENO3 FBP2 FLNC GAPDH GC GLO1 GSN HADHA HBB HRC HSPA9 HSPB1 KNG1 KPNA3 MB MDH1 MDH2 MT-ATP8 MYBPC1 MYH1 MYL2 MYL3 MYOT MYOZ1 NDUFA10 NDUFA13 NDUFA2 NDUFA3 NDUFA9 NDUFB11 NDUFB5 NDUFS1 NDUFS3 NDUFS8 NNT PCMT1 PDHA1 PDHB PHB2 PHKA1 PKM PRDX1 PRDX2 PSMA4 QDPR RYR1 SCN2A SELENBP1 SLC25A12 SLC25A4 SLC4A1 SNTB1 SPTA1 SPTB SRL ST13 SUCLA2 SUCLG1 TF TNNC1 TNNI1 TNNT1 TPI1 TUFM UBC UBE2V2 UQCRB VCP VDAC1 VDAC2 VDAC3
Column: pone.0244556.s001.xlsx-Sheet1-S_Table_1_Differentially_Expressed_Proteins_DEP
Caption: 375 proteins expressed across all horses. The permutation based DE analysis identified 125 DEP (**S1 Table**)  All differentially expressed proteins (DEP) in RER-susceptible compared to control horses.Information is provided for average protein spectra for RER-susceptible and controls groups, GenBank protein accession, molecular weight and permutation test results.(XLSX)  Click here for additional data file

Genes (14): A1BG ADIPOQ AHSG ALB APOA1 CP GC HBB KNG1 SCN2A SLC4A1 SPTA1 SPTB TF
Column: pone.0244556.s002.xlsx-Sheet1-Supplemental_protein_data
Caption: proteins such as hemoglobin and apolipoprotein A, suggesting increased hemorrhage in RER-susceptible muscle biopsies (**S2 Table**)  Differentially expressed blood-borne proteins (DEP) in RER-susceptible compared to control horses.(XLSX)  Click here for additional data file

Genes (667): AASS ABHD11 ABHD14A ABL2 ACOT11 ACOT8 ACTR3B ACVR2B ADAMTS10 ADGRL2 ADORA2B ADPRS AGL AHNAK AIP AKT1S1 AKT3 ALKBH7 ALS2 ALYREF AMZ2 ANAPC11 ANK3 ANKRD17 ANKRD37 ANKRD52 AP2S1 APAF1 APC APEX1 ARHGAP26 ARHGEF12 ARID1B ARID4B ARL2 ARPC5L ARPP21 ARRDC2 ASB1 ASH1L ATAT1 ATG4D ATOH8 ATP1A2 ATP2B4 ATP5F1D ATP5IF1 ATP5MC1 ATP5MC2 ATP5MF ATP5MJ ATP5PO ATP6V0C ATP6V1F ATP7B ATP8A1 ATRX ATXN1L BAD BANF1 BAX BAZ2A BAZ2B BCLAF3 BCS1L BLTP1 BLTP2 BLVRB BOD1 BPHL BPTF BRWD3 BSG BTBD7 BTF3 C1QBP CACHD1 CARD19 CBR4 CCDC107 CCDC186 CCN1 CCN5 CCNQ CCPG1 CCT4 CD320 CD63 CDC42BPA CDIPT CDK12 CDK2AP2 CDK4 CDK5 CDK6 CDON CELSR2 CENPV CHCHD10 CHCHD7 CHD5 CHID1 CIAO2B CILK1 CILP2 CKS1B CLOCK CLPP CLTA CLTB CNPY3 CNTRL COA1 COBLL1 COG8 COPS6 COX4I1 COX5A COX5B COX6A2 CPEB1 CRISPLD2 CUTA CYTH2 DAD1 DDX17 DDX46 DEDD2 DENND4C DGCR6L DHRS3 DIDO1 DMD DMTF1 DMXL2 DOCK1 DOCK9 DOLK DPM3 DPP8 DRAP1 DRG1 DSEL DST DUS1L DUSP1 DUSP19 DUSP23 DXO DYNLL1 ECSIT EDF1 EEA1 EEF1D EEF1G EEFSEC EFCC1 EGLN3 EHHADH EIF3E EIF3G EIF3K EIF4A3 EIF4EBP1 ELOB EMC9 EMG1 ENOSF1 EPM2AIP1 ERH EXOSC4 F8 FAHD1 FARSA FAT4 FAU FBL FBXL20 FGD6 FILIP1 FKBP2 FKBP4 FMC1 FNDC5 FUOM FXN FZD6 GADD45GIP1 GALNT17 GAMT GAN GCNA GFM1 GFPT2 GIPC3 GLG1 GNB2 GNG14 GPX4 GRPEL1 GSN GTF3C6 GUK1 GYPC HCFC1R1 HDDC2 HDDC3 HEBP1 HERC1 HIGD2A HIPK3 HIVEP2 HMGA1 HPCAL1 HSD17B10 HSF4 HSPB1 HSPB7 HSPBP1 HYPK ID1 IDH3G IFI44L IFRD2 IKZF4 ILK INSR IRAG1 ISY1 ITPR3 JCAD KCNN3 KDM2A KDM7A KIAA1614 KIDINS220 KIF5A KLHL28 KLHL4 KMT2A KMT2C KMT2D KRABD3 KTI12 KTN1 LAMA5 LENG8 LHPP LIMCH1 LMCD1 LMLN LMO7 LMOD2 LNX2 LRCH3 LRIG2 LSM11 LUC7L3 MACF1 MAGIX MATCAP2 MBD3 MCAT MCRIP2 MDN1 MED13 MED13L MED27 METTL22 MGARP MGMT MGST2 MIEN1 MIF MISP3 MLLT6 MN1 MPC2 MPDZ MRPL12 MRPL14 MRPL17 MRPL23 MRPL27 MRPL34 MRPL36 MRPL55 MRPS11 MRPS2 MRPS22 MRPS25 MRPS26 MRPS27 MRPS30 MRPS7 MSI2 MTFP1 MTMR11 MTMR12 MVB12A MYO7A MYO9A MYPOP MYSM1 N4BP2L2 NAGPA NAXE NCOA2 NDST1 NDUFA11 NDUFA3 NDUFA6 NDUFA7 NDUFA9 NDUFAF3 NDUFAF5 NDUFB1 NDUFB10 NDUFB11 NDUFB2 NDUFB5 NDUFB6 NDUFB9 NDUFS3 NDUFS5 NDUFS7 NDUFS8 NDUFV2 NDUFV3 NEB NEDD8 NELFE NET1 NEURL1B NEXN NIN NIPSNAP2 NME1 NME2 NME3 NMRK2 NPM1 NPM3 NPTN NR1D1 NSD1 NUDC NUDT8 NXT1 OAZ1 OCEL1 OLFM1 OTUD4 P4HA2 PAM16 PANK1 PAOX PARL PCM1 PCMTD2 PDE4DIP PDZD2 PEBP4 PEG3 PET100 PEX5 PFDN6 PFN1 PHACTR4 PHC2 PHC3 PHETA2 PHF21A PHF7 PIH1D1 PIK3C2B PIK3IP1 PIP4K2A PKD2 PLD3 PLEKHA4 PLXND1 PNISR PNN PNPLA2 POGZ POLD4 POLR1H POLR2F POLR2J POLR2L POP7 POR POU2F1 POU5F1 PPFIBP2 PPIG PPIH PPP1R14B PRADC1 PRDX2 PRELID1 PRELID3A PRMT1 PRP4K PRR14L PRRC2B PRRC2C PSD3 PSENEN PSMA7 PSMB2 PSMB3 PSMD8 PSMG3 PTCH1 PTGES2 PTPN14 PTPRQ PUF60 RABAC1 RACK1 RAD54L2 RALGAPA1 RANGRF RB1CC1 RBBP6 RBL2 RBM25 RBM33 RBM41 RDH5 RDX REEP6 RENBP RHOBTB2 RNASEH2C RNASEK RNF111 RNF144B RNF167 RNF187 RNF213 RNF214 RNF43 RNPC3 ROMO1 RPL10 RPL10A RPL12 RPL13 RPL13A RPL15 RPL18 RPL18A RPL19 RPL23 RPL23A RPL24 RPL26 RPL27 RPL28 RPL29 RPL3 RPL30 RPL31 RPL32 RPL34 RPL35 RPL36 RPL36A RPL36AL RPL37 RPL37A RPL38 RPL39 RPL5 RPL6 RPL7A RPL9 RPLP0 RPLP1 RPLP2 RPP25L RPP40 RPS10 RPS11 RPS12 RPS13 RPS14 RPS15 RPS16 RPS18 RPS19 RPS19BP1 RPS2 RPS20 RPS21 RPS23 RPS27 RPS27A RPS27L RPS28 RPS29 RPS3 RPS3A RPS4X RPS5 RPS6 RPS7 RPS8 RPS9 RPSA RRAS RRP7A RRP9 RSF1 RTRAF RUFY2 RUNX1T1 RYR1 SCML2 SCN8A SEC13 SEC23A SEC61B SELENOK SEMA6A SETD1B SETD5 SF3A2 SF3B6 SH3TC2 SHANK3 SHARPIN SLC25A27 SLC25A6 SLC26A2 SLC6A13 SMARCB1 SMC6 SMTNL2 SNAPIN SNF8 SNRPB SNRPC SNRPD2 SOD1 SP3 SPEN SPG11 SPTB SPTBN1 SRCIN1 SRM SRRM2 SRSF5 SSR4 STAG2 STARD9 STIP1 STRBP STXBP1 SUGP2 SYNE1 TAF9B TALDO1 TAMM41 TBC1D16 TBX10 TCF25 TEK TENT5B TET1 TET2 THAP11 THAP2 THAP4 THAP7 TIMM10 TIMM17B TIMM50 TINAGL1 TJP1 TKT TLR3 TLR9 TMC7 TMEM131L TMEM147 TMEM258 TMEM26 TNFSF10 TNRC6A TNRC6C TOGARAM1 TOM1 TOMM40 TP53RK TP73 TPD52L1 TPM2 TRAP1 TRIM11 TRIM28 TRIM66 TRIP11 TRO TSC1 TSC22D3 TSR3 TST TTC9 TTLL11 TXN TYSND1 UBA52 UBE2I UBL5 UBN2 UBR3 UCHL1 UPK1A USE1 UXT VAMP2 VEGFB VGLL3 VPS13C VPS13D VSIG10L WDR19 WDR83OS XRN1 YBEY YBX2 YIF1A YIPF3 ZBTB26 ZC3H10 ZC3H13 ZC3H6 ZCCHC14 ZDHHC17 ZEB1 ZFC3H1 ZFHX3 ZFPL1 ZKSCAN8 ZNF142 ZNF148 ZNF181 ZNF248 ZNF30 ZNF34 ZNF445 ZNF512 ZNF593 ZNF605 ZNF606 ZNF704 ZNF789 ZNF8 ZNF891 ZNRF1 ZRANB2 ZZEF1
Column: pone.0244556.s004.xlsx-Sheet1-S_Table_2_Differentially_Expressed_Genes_DEG
Caption: down-regulated in RER-susceptible versus controls (range -3.23 to 3.42 log2 FC, FDR ≤ 0.05) (**S4 Table**)  Differentially expressed gene transcripts (DEG) in RER-susceptible compared to control horses.Information on the mapped position of DEG, the average gene transcript expression for RER-susceptible and controls groups, and additional test statistics is provided.(XLSX)  Click here for additional data file

Paper: PMC7875397
